Paper: PMC11347881
Gene lists read by software from the paper's tables and supplementary files (Rummagene). Names were converted to human gene symbols, whatever the organism studied; row order is not kept.

Column: ziae099.nxml-Table_1-Gene
Genes (7): ALPL, PLS3, LRP5, COL1A2, NOTCH2, WNT1, ATF4
